Source: Rummagene, which extracts columns of genes from supplementary tables. Genes are given as human symbols even where the study used another organism, and not in the table's order.

Genes (5): CD163 CD4 CD68 CD8A FOXP3
Column: main.nxml--Marker
Caption: The distributions of marker variables and cut offs are presented in **Table 2**  Distributions of markers and optimal cut pointsMinCD8CD4CD68CD163FOXP3CD8/FOXP3 ratioCD68/CD163 ratio

Paper: PMC9062471
